Source: Rummagene, which extracts columns of genes from supplementary tables. Genes are given as human symbols even where the study used another organism, and not in the table's order.

Genes (89): ABAT ABCB8 ACADS ACADSB ACOT11 ACOT2 ACSF2 AFG1L AGXT AKR7A2 ALDH5A1 AURKAIP1 BAD BIK BNIP3L CAT CBR3 CMC2 COMT COQ8B COX10 COX19 COX6A2 CPS1 CPT1B CYP24A1 DMGDH ETFRF1 FAHD1 FAHD2A FAM162A FASTKD2 FBXL4 FIS1 GHITM GRPEL1 HOGA1 IFI27 IMMT LIAS LYRM2 MAIP1 MCAT METTL4 MGST1 MIEF2 MIX23 MPC1 MRPL19 MRPL36 MRPL44 MRPL52 MRPL55 MTERF1 MTIF3 MUL1 NDUFA10 NDUFB3 NDUFS6 OAT OCIAD2 OGDHL PC PDE2A PINK1 PITRM1 PNPLA8 PNPT1 POLG PRELID2 PRKN PTGR3 QDPR RARS2 RMND1 SDHAF1 SETD9 SLC25A1 SLC25A19 SLC25A37 SLC25A4 SLC25A44 SMIM20 SND1 STARD7 TMEM143 TXN2 TXNRD1 UQCC2
Column: wjmh-43-669-s002.xls-Supplementary_Table2-Unnamed_1

Genes (109): ABAT ABCB8 ACAD9 ACADVL ACOT7 ACSL1 AIFM2 AKAP1 ALDH2 ALDH5A1 ALKBH1 ALKBH7 ARMC10 ATP5MC1 ATP5MJ BCL2 BCL2L1 BCL2L10 BNIP3 BNIP3L CA5A CAT CBR3 CHCHD2 CHCHD6 CHPT1 CLYBL COX18 COX19 COX6A1 COXFA4 CPOX CPT1C CYC1 CYP11A1 DCAKD DELE1 DMPK DNAJC11 ECH1 ECHDC3 ECI2 FASN FASTKD5 GATD3 GCAT GPD2 GTPBP3 HDHD3 HSD17B8 IFI27 L2HGDH LYRM2 MCCC2 ME3 MGME1 MIMS1 MRPL15 MRPL16 MRPL24 MRPL33 MRPL34 MRPL36 MRPL43 MRPL51 MRPS14 MRPS2 MRPS35 MSRA MTCH1 MTERF1 MTERF4 MTHFS MTIF3 MYO19 NDUFA12 NDUFA13 NDUFA2 NDUFV2 NRDC NSUN2 OGDHL OXR1 PDE2A PDK2 PET100 POLRMT PRELID2 PRKN QDPR SDR39U1 SELENOO SFXN2 SIRT4 SLC25A13 SLC25A23 SLC25A38 SLC25A51 SPATA20 SPTLC2 SUCLG2 TFAM TIMM44 TMEM70 TOP1MT TRMT1 TWNK TXNRD1 VARS2
Column: wjmh-43-669-s003.xls-Supplementary_Table3-Unnamed_1

Genes (96): ABCB8 ACACA ACADSB ACOT7 ACSS1 AGK AGPAT5 AGXT AKR7A2 ALDH4A1 BCKDHB BCL2 BLOC1S1 BNIP3L CARS2 CBR3 CBR4 COMTD1 COQ3 COQ9 COX14 COX6A2 CPOX CPT1A CROT CYB5R3 DCAKD DLD DNAJC15 ECI1 FARS2 FIS1 GDAP1 GLYCTK GPAM GPT2 GPX4 GRPEL2 HIGD1A HSD17B4 IVD LDHD LETMD1 LYRM2 MACROD1 ME3 MIEF2 MPC1 MRPL21 MRPL23 MRPL28 MRPL33 MRPL44 MRPL51 MRPL9 MRPS28 MSRA MTERF1 NAXD NAXE NDUFA10 NDUFA12 NDUFA2 NDUFB1 NDUFB4 NLN NSUN2 NUBPL OGG1 PARS2 PCCA PDHA2 PDSS2 PICK1 PINK1 PISD PNKD PRELID2 PRELID3B QDPR QRSL1 RTN4IP1 SARDH SELENOO SLC25A33 SLC25A35 SLC25A37 SLC25A44 SLC25A46 TDRKH TIMCC TIMM10B TOP3A UCP2 VPS13D VWA8
Column: wjmh-43-669-s004.xls-Supplementary_Table4-Unnamed_1

Genes (41): ACOT2 AKR7A2 ANGEL2 ATAD1 CHCHD3 COX15 CPT1B CRLS1 DARS2 ETFRF1 FASTKD2 FIS1 GARS1 IDI1 IFI27 KARS1 LETM2 LYRM1 MRPL17 MRPL36 MRPL39 MRPL40 MRPL52 MRPS33 MRPS7 MTCH1 MTX1 NDUFA12 NGRN NSUN3 OSBPL1A PICK1 PLD6 RMND1 SLC25A35 SOD2 TIMCC TOP3A TRMT5 VDAC2 YBEY
Column: wjmh-43-669-s005.xls-Supplementary_Table5-Supplement_Table_5_SMR_analysis_for_association_between_mitochondrial_gene_expression_and_erectile_dysfunction_in_discovery_database

Genes (40): ACOT2 AKR7A2 ANGEL2 ATAD1 CHCHD3 COX15 CPT1B CRLS1 DARS2 ETFRF1 FASTKD2 FIS1 GARS1 IDI1 IFI27 KARS1 LETM2 LYRM1 MRPL17 MRPL36 MRPL39 MRPL40 MRPL52 MRPS33 MRPS7 MTCH1 MTX1 NDUFA12 NGRN NSUN3 OSBPL1A PICK1 PLD6 RMND1 SLC25A35 TIMCC TOP3A TRMT5 VDAC2 YBEY
Column: wjmh-43-669-s005.xls-Supplementary_Table5-Unnamed_1

Genes (46): ACADS ALDH2 ALKBH7 BCL2L1 BNIP3 CHPT1 CYC1 CYP11A1 DMAC2L DTYMK EPHX2 FBXL4 GPD2 ME3 METTL4 MRPL2 MRPL23 MRPL24 MRPL33 MRPL39 MRPL41 MRPL43 MRPL51 MRPS14 MTERF2 MTIF3 NDUFA12 NDUFA13 NDUFC2 NUDT6 PET100 PNPO PRDX6 QDPR RTN4IP1 SDHAF3 SELENOO SFXN4 SLC25A13 SLC25A15 SLC25A23 SLC25A38 TMEM126B TMEM70 TRMT61B TWNK
Column: wjmh-43-669-s006.xls-Supplementary_Table6-Unnamed_1

Genes (36): AK3 AKR7A2 ALDH18A1 BCKDHB CARS2 COMTD1 COQ10B COQ5 COQ9 CYB5R3 GATD3 GLRX2 GLYCTK GUK1 IFI27 LETMD1 ME3 MRPL17 MRPL21 MRPL33 MRPL51 MRPL58 NAXD NDUFA2 NDUFAF2 NLN OGG1 PCCA PGS1 PNKD SDHAF2 SFXN1 SLC25A30 SLC25A46 TIMCC VDAC2
Column: wjmh-43-669-s007.xls-Supplementary_Table7-Supplement_Table_7_SMR_analysis_for_association_between_mitochondrial_gene_expression_and_erectile_dysfunction_in_the_UK_Biobank_database; wjmh-43-669-s007.xls-Supplementary_Table7-Unnamed_1

Genes (801): AAMDC ABCB8 ABHD16A ABHD2 ACIN1 ACO2 ACOT13 ACOT4 ACOT6 ACSF2 ADAD1 ADAMTS10 ADCY7 ADCY8 ADD2 ADGRA1 ADIPOR1 ADK ADPGK ADRA1D AFG2A AICDA ALAD ALCAM ALG14 ALKBH8 ANAPC15 ANGEL2 ANKRD30BL ANKRD34C ANKRD6 ANKS3 ANKS4B ANKUB1 ANO3 ANO5 AP1AR AP3M1 APC APLP2 APOA4 APOBEC3C APOBEC3D APOBEC3H APOL3 AQP11 ARHGAP32 ARHGEF15 ARID3C ARL5A ARMC3 ARMC7 ARMH2 ASIC3 ASPRV1 ATE1 ATF6 ATG9B AURKAIP1 AURKB BAK1 BASP1 BBOX1 BCAT1 BDKRB2 BEND5 BEST3 BGLAP BHLHA15 BHMT BICD1 BLCAP BLTP1 BRDT BRPF3 BSCL2 BUB1B C12orf71 C14orf119 C16orf46 C17orf67 C1QL4 C1QTNF7 C1orf198 C22orf23 C2CD4C C2CD5 C3orf38 C5orf15 C6orf62 C7 C8orf88 C9orf57 C9orf72 CABYR CACNG1 CALB1 CALD1 CALM2 CAMK2A CAPN10 CAPZB CASP10 CATSPERB CATSPERG CCDC138 CCDC170 CCDC28A CCDC88C CCL19 CCL27 CCL28 CCNA1 CCT2 CD27 CD4 CD5L CDCA2 CDH9 CDK5 CEACAM1 CEBPA CEBPE CENPL CEP170 CEP19 CERS4 CETN3 CFAP77 CFAP90 CGGBP1 CHADL CHD3 CIAO1 CKB CLDN11 CLDND2 CLEC11A CLEC3B CLIP4 CLK1 CLMP CLNS1A CLPX CLRN2 CMYA5 CNGA1 CNP CNTFR CNTROB COCH COG3 COG4 COG6 COL6A1 COLGALT2 COPA CPA5 CPQ CPT1B CPTP CRIP1 CRYAA CRYM CSF2RB CST11 CST8 CYFIP2 CYP2B6 DAAM2 DCAF8 DCBLD1 DCLK2 DCLRE1A DCTN1 DCTN3 DCUN1D5 DDX19A DERL3 DES DEUP1 DGKE DHCR24 DKK2 DLAT DLL4 DNAAF2 DNAAF8 DNAH2 DNAH7 DNAI1 DNAI7 DOCK5 DPH1 DPY19L1 DPY19L2 DRAXIN DUSP6 DUSP7 DVL1 DYNC1H1 E4F1 ECSIT EEA1 EEF1A2 EFCAB6 EGF EGFL7 EHD3 EIF4EBP1 ELAPOR2 EP300 ERBIN ERCC6L2 ERF ERICH6B ERMAP ESPL1 ESR1 ESYT1 ETV7 EXOSC7 F13B FAM110A FAM177A1 FAM241A FAR2 FASTKD2 FBP1 FBXO27 FBXO47 FBXO6 FETUB FGD4 FIS1 FLI1 FLYWCH2 FOCAD FOXP1 FOXQ1 FRRS1 FSIP2 FXR2 GABRG3 GALT GBE1 GCLM GCSH GDNF GGA3 GJA4 GKN1 GLIPR1 GLIPR1L1 GMPR2 GNAI3 GNGT1 GNRH1 GOPC GPR15 GPR31 GPR35 GPR61 GPX8 GRB2 GRIP1 GRWD1 GSK3A GSTA3 H1-6 H2AZ2 HACD4 HAUS8 HDIP1 HELB HEYL HIC1 HK1 HLA-A HLA-G HMGCS1 HMOX1 HNRNPUL2 HOXB8 HPCA HRG HSCB HSD17B7 HSD17B8 HSDL2 HSPB8 HYI ID2 IER3IP1 IFITM5 IFNA17 IFNA21 IFNA4 IFNA6 IFNGR1 IFNK IFT88 IGF2BP2 IKZF4 IL10 IL11RA IL17B IL17D IL18BP IL2 IL34 IMP4 INSYN1 INTS11 IP6K3 IPCEF1 IQSEC1 IRAK3 ITGA2 ITGB4 ITPR3 ITPRIPL1 JAG2 JAK3 JMJD6 JMY JPT1 KAT2B KAZALD1 KCNA3 KCNAB3 KCNB2 KCNC1 KCNE3 KCNJ1 KCNK6 KCNK9 KCNS1 KCNS3 KDELR1 KERA KIAA0319L KIAA1755 KIAA1958 KIF21B KIRREL3 KLHDC10 KLK6 KLRC2 KREMEN2 KRR1 KRT73 KRTAP6-1 L3MBTL2 LACRT LAMA1 LAMA3 LAMC3 LAMP5 LCE2B LCE5A LCLAT1 LGI3 LINGO1 LIPE LLPH LMO3 LMTK2 LRFN2 LRIT1 LRRC10 LRRC34 LRRC37B LRRC38 LRRC75A LRRN4CL LRRTM3 LSAMP LY6G6C LY6G6F LY6G6F-LY6G6D LY6K LYPD1 LYRM2 MAN1C1 MANBAL MARCHF6 MARK3 MATN4 MCAT MCF2L2 MDH1B MDN1 MED16 MED24 MEF2C METTL23 METTL24 METTL3 MEX3C MIOS MKRN2 MLST8 MME MOGAT1 MORC1 MORN4 MOSMO MPIG6B MPRIP MRGPRD MRGPRX4 MRNIP MRPL20 MRPL39 MRPL40 MRPL49 MRPL52 MRPS33 MRPS7 MSR1 MSX2 MTA1 MTIF3 MUC15 MUC20 MXRA8 MYF6 MYH13 MYL6 MYL6B MYLIP MYLK3 MYO16 MYO3A NAT16 NCDN NCK1 NCOA7 NCSTN NDC80 NDST4 NECAB1 NFATC1 NFIA NFXL1 NIPAL1 NKAIN3 NLGN1 NLGN2 NLRP2 NLRP4 NNAT NPAS4 NPBWR2 NPM2 NPR3 NRP2 NSG2 NSMCE4A NT5C NT5E NTNG1 NUDT22 NUMBL NUP85 OAS1 OAS3 OC90 OCM OCSTAMP OLFM1 ONECUT3 OPALIN OPN1SW OPRL1 OPRM1 OR11G2 OR1A1 OR2G6 OR2L13 OR2L5 OR2M5 OR52D1 OR5T1 OR8B12 P2RX3 P2RX6 PAK5 PAN3 PAX2 PAX7 PCARE PCDH9 PCGF1 PCSK1 PDE4B PDIA4 PDRG1 PDZD9 PEG3 PER1 PFN2 PGD PHLDA3 PICK1 PIGT PIK3R5 PIM3 PIP4P2 PITPNC1 PIWIL4 PKD1L1 PKP1 PLA2G4F PLAGL1 PLAT PLEKHG5 PLEKHG7 PLPPR2 PLSCR3 PLSCR4 PNPLA8 POLI POPDC1 POPDC3 PPP2R2B PPP2R3C PPP2R5C PRAME PRELID3B PRG3 PRKAA1 PRMT9 PRPF6 PRPH PRR16 PRR22 PRRT4 PRSS35 PRSS56 PSCA PTBP3 PTGFR PTK2B PTX3 PURB QRSL1 RAB29 RAB2B RAB39A RAN RANBP17 RANGAP1 RAP1A RAPGEF5 RASD1 RASL11A RASL12 RBMS1 RDX RECQL5 REEP1 REEP5 RERE RERG RFC1 RFWD3 RGL3 RGS1 RGS13 RGS17 RGS19 RGS6 RHOBTB2 RHOG RIC3 RIPK3 RIPOR2 RNF13 RNF181 RNF19B RNF207 RNF8 RNPEPL1 ROPN1L ROS1 RPL23 RPL36AL RPL41 RPL7L1 RPP25L RPS26 RRAD RSF1 RUSC2 RXRB RXYLT1 S1PR3 SAA4 SACS SAMD10 SAP30BP SAT2 SC5D SCARA5 SCARB2 SCGB2A1 SCNN1D SDR42E2 SEC13 SEMA5A SEPTIN5 SERPING1 SESN1 SF3B3 SFTPD SHBG SIAH2 SIGLEC10 SIGMAR1 SIPA1L3 SKOR2 SLAMF8 SLC10A2 SLC17A9 SLC1A6 SLC24A3 SLC25A1 SLC25A47 SLC30A6 SLC35F3 SLC35G2 SLC39A2 SLC41A1 SLC45A1 SLC4A2 SLC6A5 SLC7A14 SLCO4A1 SLFN12L SMARCC2 SMCO1 SMG6 SMIM12 SNAPC1 SNCG SNRNP200 SNRNP40 SNRPE SNX33 SOCS2 SORD SPAST SPEF1 SPRING1 SQLE SQSTM1 SRARP SREK1 SRP19 SRP9 SSPN SSRP1 ST6GAL1 ST8SIA4 STARD6 STEAP4 STK17B STK39 STRN4 SULT1E1 SUMO2 SVBP SVIP SYCE3 TAFA1 TAS1R3 TAS2R8 TBL1XR1 TCEA2 TCF23 TCP11 TECTA TEKT1 TENT5A TERB2 TERF2IP TESPA1 TEX22 TFPI2 TGFBR2 TGM2 TGS1 THAP5 THBS3 THRA THY1 TIFA TIGD7 TKTL2 TLR6 TM7SF2 TMBIM4 TMC1 TMC6 TMEM102 TMEM107 TMEM114 TMEM127 TMEM132B TMEM184C TMEM54 TMEM68 TMEM87A TMEM89 TMPO TMPRSS11D TMX1 TNFRSF10B TNFRSF13B TNFSF10 TNFSF12 TNFSF12-TNFSF13 TNK1 TNP1 TOE1 TOP1 TOX2 TOX4 TPM2 TPP1 TPSG1 TRAPPC1 TRAPPC9 TRIM46 TRMT5 TROAP TRPM1 TRUB1 TTBK1 TTC39B TTC39C TTC9C TVP23A U2AF1L4 UBE2J2 UNC79 UNC80 UQCC2 UQCC4 UQCRC2 URB2 USH1G VAMP2 VASH2 VWA3A WASF1 WDR17 WDR19 WDSUB1 WFDC2 XDH XKR7 XRN2 YIF1B ZBTB12 ZBTB3 ZBTB37 ZBTB40 ZC3H6 ZCCHC17 ZDHHC3 ZIM2 ZMYM2 ZMYM4 ZNF133 ZNF160 ZNF180 ZNF233 ZNF235 ZNF257 ZNF302 ZNF333 ZNF404 ZNF429 ZNF45 ZNF500 ZNF512B ZNF534 ZNF573 ZNF578 ZNF580 ZNF581 ZNF599 ZNF654 ZNF724 ZNF732 ZNF77 ZNF784 ZNHIT1
Column: wjmh-43-669-s012.xls-Supplementary_Table12-Supplement_Table_12_MAGMA_gene-based_test_identified_significant_genes_associated_with_ED

Genes (806): AAMDC ABCB8 ABHD16A ABHD2 ACIN1 ACO2 ACOT13 ACOT4 ACOT6 ACSF2 ADAD1 ADAMTS10 ADCY7 ADCY8 ADD2 ADGRA1 ADIPOR1 ADK ADPGK ADRA1D AFG2A AICDA ALAD ALCAM ALG14 ALKBH8 ANAPC15 ANGEL2 ANKRD30BL ANKRD34C ANKRD6 ANKS3 ANKS4B ANKUB1 ANO3 ANO5 AP1AR AP3M1 APC APLP2 APOA4 APOBEC3C APOBEC3D APOBEC3H APOL3 AQP11 ARHGAP32 ARHGEF15 ARID3C ARL5A ARMC3 ARMC7 ARMH2 ASIC3 ASPRV1 ATE1 ATF6 ATG9B AURKAIP1 AURKB BAK1 BASP1 BBOX1 BCAT1 BDKRB2 BEND5 BEST3 BGLAP BHLHA15 BHMT BICD1 BLCAP BLTP1 BRDT BRPF3 BSCL2 BUB1B C12orf71 C14orf119 C16orf46 C17orf100 C17orf67 C1QL4 C1QTNF7 C1orf198 C22orf23 C2CD4C C2CD5 C3orf38 C5orf15 C6orf62 C7 C8orf88 C9orf57 C9orf72 CABYR CACNG1 CALB1 CALD1 CALM2 CAMK2A CAPN10 CAPZB CASP10 CATSPERB CATSPERG CCDC138 CCDC170 CCDC28A CCDC88C CCL19 CCL27 CCL28 CCNA1 CCT2 CD27 CD4 CD5L CDCA2 CDH9 CDK5 CEACAM1 CEBPA CEBPE CENPL CEP170 CEP19 CERS4 CETN3 CFAP77 CFAP90 CGGBP1 CHADL CHD3 CIAO1 CKB CLDN11 CLDND2 CLEC11A CLEC3B CLIP4 CLK1 CLMP CLNS1A CLPX CLRN2 CMYA5 CNGA1 CNP CNTFR CNTROB COCH COG3 COG4 COG6 COL6A1 COLGALT2 COPA CPA5 CPQ CPT1B CPTP CRIP1 CRYAA CRYM CSF2RB CST11 CST8 CYFIP2 CYP2B6 DAAM2 DCAF8 DCBLD1 DCLK2 DCLRE1A DCTN1 DCTN3 DCUN1D5 DDX19A DERL3 DES DEUP1 DGKE DHCR24 DKK2 DLAT DLL4 DNAAF2 DNAAF8 DNAH2 DNAH7 DNAI1 DNAI7 DOCK5 DPH1 DPY19L1 DPY19L2 DRAXIN DUSP6 DUSP7 DVL1 DYNC1H1 E4F1 ECSIT EEA1 EEF1A2 EFCAB6 EGF EGFL7 EHD3 EIF4EBP1 ELAPOR2 EP300 ERBIN ERCC6L2 ERF ERICH6B ERMAP ESPL1 ESR1 ESYT1 ETV7 EXOSC7 F13B FAM110A FAM177A1 FAM241A FAR2 FASTKD2 FBP1 FBXO27 FBXO47 FBXO6 FETUB FGD4 FIS1 FLI1 FLYWCH2 FOCAD FOXP1 FOXQ1 FRRS1 FSIP2 FXR2 GABRG3 GALT GBE1 GCLM GCSH GDNF GGA3 GJA4 GKN1 GLIPR1 GLIPR1L1 GMPR2 GNAI3 GNGT1 GNRH1 GOPC GPR15 GPR31 GPR35 GPR61 GPX8 GRB2 GRIP1 GRWD1 GSK3A GSTA3 H1-6 H2AC4 H2AZ2 HACD4 HAUS8 HDIP1 HELB HEYL HIC1 HK1 HLA-A HLA-G HMGCS1 HMOX1 HNRNPUL2 HOXB8 HPCA HRG HSCB HSD17B7 HSD17B8 HSDL2 HSPB8 HYI ID2 IER3IP1 IFITM5 IFNA17 IFNA21 IFNA4 IFNA6 IFNGR1 IFNK IFT88 IGF2BP2 IKZF4 IL10 IL11RA IL17B IL17D IL18BP IL2 IL34 IMP4 INSYN1 INTS11 IP6K3 IPCEF1 IQSEC1 IRAK3 ITGA2 ITGB4 ITPR3 ITPRIPL1 JAG2 JAK3 JMJD6 JMY JPT1 KAT2B KAZALD1 KCNA3 KCNAB3 KCNB2 KCNC1 KCNE3 KCNJ1 KCNK6 KCNK9 KCNS1 KCNS3 KDELR1 KERA KIAA0319L KIAA1755 KIAA1958 KIF21B KIRREL3 KLHDC10 KLK6 KLRC2 KLRC3 KREMEN2 KRR1 KRT73 KRTAP6-1 L3MBTL2 LACRT LAMA1 LAMA3 LAMC3 LAMP5 LCE2B LCE5A LCLAT1 LGI3 LINGO1 LIPE LLPH LMO3 LMTK2 LRFN2 LRIT1 LRRC10 LRRC34 LRRC37B LRRC38 LRRC75A LRRN4CL LRRTM3 LSAMP LY6G6C LY6G6F LY6K LYPD1 LYRM2 MAN1C1 MANBAL MARK3 MATN4 MCAT MCF2L2 MDH1B MDN1 MED16 MED24 MEF2C METTL23 METTL24 METTL3 MEX3C MIOS MKRN2 MLST8 MME MOGAT1 MORC1 MORN4 MOSMO MPIG6B MPRIP MRGPRD MRGPRX4 MRNIP MRPL20 MRPL39 MRPL40 MRPL49 MRPL52 MRPS33 MRPS7 MSR1 MSX2 MTA1 MTIF3 MUC15 MUC20 MUC3A MXRA8 MYF6 MYH13 MYL6 MYL6B MYLIP MYLK3 MYO16 MYO19 MYO3A NAT16 NCDN NCK1 NCOA7 NCSTN NDC80 NDST4 NECAB1 NFATC1 NFIA NFXL1 NIPAL1 NKAIN3 NLGN1 NLGN2 NLRP2 NLRP4 NNAT NPAS4 NPBWR2 NPM2 NPR3 NRP2 NSG2 NSMCE4A NT5C NT5E NTNG1 NUDT22 NUMBL NUP85 OAS1 OAS3 OC90 OCM OCSTAMP OLFM1 ONECUT3 OPALIN OPN1SW OPRL1 OPRM1 OR11G2 OR1A1 OR2G6 OR2L13 OR2L5 OR2M5 OR52D1 OR5T1 OR8B12 OR8K3 OR8U3 P2RX3 P2RX6 PAK5 PAN3 PAX2 PAX7 PCARE PCDH9 PCGF1 PCSK1 PDE4B PDIA4 PDRG1 PDZD9 PEG3 PER1 PFN2 PGD PHLDA3 PICK1 PIGT PIGW PIK3R5 PIK3R6 PIM3 PIP4P2 PITPNC1 PIWIL4 PKD1L1 PKP1 PLA2G4F PLAGL1 PLAT PLEKHG5 PLEKHG7 PLSCR4 PNPLA8 POLI POPDC1 POPDC3 PPP2R2B PPP2R3C PPP2R5C PRAME PRELID3B PRG3 PRKAA1 PRMT9 PRPF6 PRPH PRR16 PRR22 PRRT4 PRSS35 PRSS56 PSCA PTBP3 PTGFR PTK2B PTX3 PURB QRSL1 RAB29 RAB2B RAB39A RAN RANBP17 RANGAP1 RAP1A RAPGEF5 RASD1 RASL11A RASL12 RBMS1 RDX RECQL5 REEP1 REEP5 RERE RERG RFC1 RFWD3 RGL3 RGS1 RGS13 RGS17 RGS19 RGS6 RHOBTB2 RHOG RIC3 RIPK3 RIPOR2 RNF13 RNF181 RNF19B RNF207 RNF8 RNPEPL1 ROPN1L ROS1 RPL23 RPL36AL RPL41 RPL7L1 RPP25L RPS26 RRAD RSF1 RUSC2 RXRB RXYLT1 S1PR3 SAA4 SACS SAMD10 SAP30BP SAT2 SC5D SCARA5 SCARB2 SCGB2A1 SCNN1D SDR42E2 SEC13 SEMA5A SERPING1 SESN1 SF3B3 SFTPD SHBG SIAH2 SIGLEC10 SIGMAR1 SIPA1L3 SKOR2 SLAMF8 SLC10A2 SLC17A9 SLC1A6 SLC24A3 SLC25A1 SLC25A47 SLC30A6 SLC35F3 SLC35G2 SLC39A2 SLC41A1 SLC45A1 SLC4A2 SLC6A5 SLC7A14 SLCO4A1 SLFN12L SMARCC2 SMCO1 SMG6 SMIM12 SNAPC1 SNCG SNRNP200 SNRNP40 SNRPE SNX33 SOCS2 SORD SPAST SPEF1 SPRING1 SQLE SQSTM1 SRARP SREK1 SRP19 SRP9 SSPN SSRP1 ST6GAL1 ST8SIA4 STARD6 STEAP4 STK17B STK39 STRN4 SULT1E1 SUMO2 SVBP SVIP SYCE3 TAFA1 TAS1R3 TAS2R8 TBL1XR1 TCEA2 TCF23 TCP11 TECTA TEKT1 TENT5A TERB2 TERF2IP TESPA1 TEX22 TFPI2 TGFBR2 TGM2 TGS1 THAP5 THBS3 THRA THY1 TIFA TIGD7 TKTL2 TLR6 TM7SF2 TMBIM4 TMC1 TMC6 TMEM102 TMEM107 TMEM114 TMEM127 TMEM132B TMEM184C TMEM54 TMEM68 TMEM87A TMEM89 TMPO TMPRSS11D TMX1 TNFRSF10B TNFRSF13B TNFSF10 TNFSF12 TNFSF12-TNFSF13 TNK1 TNP1 TOE1 TOP1 TOX2 TOX4 TPM2 TPP1 TPSG1 TRAPPC1 TRAPPC9 TRIM46 TRMT5 TROAP TRPM1 TRUB1 TTBK1 TTC39B TTC39C TTC9C TVP23A U2AF1L4 UBE2J2 UNC79 UNC80 UQCC2 UQCC4 UQCRC2 URB2 USH1G VAMP2 VASH2 VWA3A WASF1 WDR17 WDR19 WDSUB1 WFDC2 XDH XKR7 XRN2 YIF1B ZBTB12 ZBTB3 ZBTB37 ZBTB40 ZC3H6 ZCCHC17 ZDHHC3 ZIM2 ZMYM2 ZMYM4 ZNF133 ZNF160 ZNF180 ZNF229 ZNF233 ZNF235 ZNF257 ZNF302 ZNF333 ZNF404 ZNF429 ZNF45 ZNF500 ZNF512B ZNF534 ZNF573 ZNF578 ZNF580 ZNF581 ZNF599 ZNF654 ZNF724 ZNF732 ZNF77 ZNF784 ZNHIT1
Column: wjmh-43-669-s012.xls-Supplementary_Table12-Unnamed_1

Genes (5): ECH1 FH QDPR RFK RIDA
Column: wjmh-43-669-s014.xls-Supplementary_Table14-Supplement_Table_14_The_results_of_drug_prediction_for_identified_mitochondrial_proteins_from_DrugBank

Genes (5): BCAT1 DNAI7 IRAG2 LMNTD1 SOX5
Column: wjmh-43-669-s023.pdf-0-Unnamed_4

Paper: PMC12257326
